Paper: PMC7246524
Source: Rummagene, which extracts columns of genes from supplementary tables. Genes are given as human symbols even where the study used another organism, and not in the table's order.

Column: ijms-21-03155.nxml--Gene_Symbol
Caption: proteins unique to the bilateral group were either low or very low in abundance (**Table 3**)  Important proteins with enriched lysine acetylation uniquely expressed in the unilateral varicocele (UV) and bilateral varicocele (BV) groupGSSPPP5CTALDO1GNPDA1CATPNPSELENB P1ACAA2ACTC1ATP5C1HMOX2PFN2PHBVDAC1YWHABYWHAGDNAJA2STOML2CYCSMTPN7-SepTAGLN2
Genes (20): ACAA2, ACTC1, ATP5F1C, CAT, CYCS, DNAJA2, GNPDA1, GSS, HMOX2, MTPN, PFN2, PHB1, PNP, PPP5C, STOML2, TAGLN2, TALDO1, VDAC1, YWHAB, YWHAG
